Source: Rummagene, which extracts columns of genes from supplementary tables. Genes are given as human symbols even where the study used another organism, and not in the table's order.

Genes (33): PREX1, SLC27A2, MAOB, CXCL6, SEMA7A, GBP4, CCL2, C3, PTGS2, DDIT3, CCL11, GREM1, IL32, MMP3, BDKRB1, CCL20, CSF3, KDR, IL7R, HPR, CXCL1, CXCL8, BDKRB2, IL33, PDCD1LG2, TNFAIP3, EDNRB, CXCL5, CLDN1, CD200, BIRC3, TNFSF18, ICAM1
Column: 705_2020_Article_4730.nxml--Gene_symbol
Caption: at genes related to cell damage, antiviral defense, immunity (senso lato), and inflammation (Table **1**)  Gene descriptionsBDKRB1BDKRB2BIRC3C3CCL11CCL2CCL20CD200CLDN1CSF3CXCL1CXCL5CXCL6CXCL8DDIT3EDNRBGBP4GREM1HPRICAM1IGKV1D-16IL32IL33IL7RKDRMAOBMMP3PDCD1LG2PREX1PTGS2SEMA7ASLC27A2TNFAIP3TNFSF18

Paper: PMC7348575
